Paper: PMC6089890
Gene lists read by software from the paper's tables and supplementary files (Rummagene). Names were converted to human gene symbols, whatever the organism studied; row order is not kept.

Column: 41372_2018_112_MOESM1_ESM.docx-1-Unnamed_0
Caption: sample were Hispanic. Most women in both the training and testing samples were between **1**  Supplemental Table 1
Genes (29): CCL2 CCL3 CCL4 CCL5 CCL7 CD40LG CXCL10 CXCL5 CXCL9 FLT1 FLT4 HGF IFNB1 IFNG IL15 IL17A IL17F KDR KITLG LTA NGF TGFA TGFB1 TNF TNFRSF1A TNFRSF1B TNFRSF8 TNFSF10 VEGFA
